Paper: PMC7131892 (part 54 of 222)
Gene lists read by software from the paper's tables and supplementary files (Rummagene). Names were converted to human gene symbols, whatever the organism studied; row order is not kept.

Column: NIHMS1554664-supplement-Sup_DataSet_5.xlsx-GO_ALS-Unnamed_277
Caption: top of the list by performing an incremental enrichment analysis (Methods, see Supplementary Data 4–**5**)  Supplementary Data 5 Gene ontologies of brain disorder risk genes based on cMAGMA
Genes (6): CGN, FAF1, RCC2, SFN, SLIT3, TRAPPC12

Column: NIHMS1554664-supplement-Sup_DataSet_5.xlsx-GO_ALS-Unnamed_278
Caption: top of the list by performing an incremental enrichment analysis (Methods, see Supplementary Data 4–**5**)  Supplementary Data 5 Gene ontologies of brain disorder risk genes based on cMAGMA
Genes (6): ADAM15, DMAP1, EFNA5, PTEN, ROR1, ZSCAN4

Column: NIHMS1554664-supplement-Sup_DataSet_5.xlsx-GO_ALS-Unnamed_279
Caption: top of the list by performing an incremental enrichment analysis (Methods, see Supplementary Data 4–**5**)  Supplementary Data 5 Gene ontologies of brain disorder risk genes based on cMAGMA
Genes (6): PHLDB2, POU3F2, RAB33B, RRS1, SKA2, TNFRSF4

Column: NIHMS1554664-supplement-Sup_DataSet_5.xlsx-GO_ALS-Unnamed_280
Caption: top of the list by performing an incremental enrichment analysis (Methods, see Supplementary Data 4–**5**)  Supplementary Data 5 Gene ontologies of brain disorder risk genes based on cMAGMA
Genes (6): CALR, CHEK2, CHP1, EIF2A, EIF2AK3, SLITRK6

Column: NIHMS1554664-supplement-Sup_DataSet_5.xlsx-GO_ALS-Unnamed_281
Caption: top of the list by performing an incremental enrichment analysis (Methods, see Supplementary Data 4–**5**)  Supplementary Data 5 Gene ontologies of brain disorder risk genes based on cMAGMA
Genes (6): PTPN11, ROBO2, SFRP2, SS18L1, TMCC1, USP7

Column: NIHMS1554664-supplement-Sup_DataSet_5.xlsx-GO_ALS-Unnamed_282
Caption: top of the list by performing an incremental enrichment analysis (Methods, see Supplementary Data 4–**5**)  Supplementary Data 5 Gene ontologies of brain disorder risk genes based on cMAGMA
Genes (6): FANCA, FLRT2, GEMIN4, KNTC1, RAB43, TENM2

Column: NIHMS1554664-supplement-Sup_DataSet_5.xlsx-GO_ALS-Unnamed_283
Caption: top of the list by performing an incremental enrichment analysis (Methods, see Supplementary Data 4–**5**)  Supplementary Data 5 Gene ontologies of brain disorder risk genes based on cMAGMA
Genes (6): ARHGAP18, COMMD6, GOLGB1, HCLS1, PRKN, SUMO3

Column: NIHMS1554664-supplement-Sup_DataSet_5.xlsx-GO_ALS-Unnamed_284
Caption: top of the list by performing an incremental enrichment analysis (Methods, see Supplementary Data 4–**5**)  Supplementary Data 5 Gene ontologies of brain disorder risk genes based on cMAGMA
Genes (6): ARV1, EGFR, IRS2, NPM1, NSMCE3, RELN

Column: NIHMS1554664-supplement-Sup_DataSet_5.xlsx-GO_ALS-Unnamed_285
Caption: top of the list by performing an incremental enrichment analysis (Methods, see Supplementary Data 4–**5**)  Supplementary Data 5 Gene ontologies of brain disorder risk genes based on cMAGMA
Genes (6): HSF1, IL1RAP, LRRC70, RNF26, RPL7A, SETD2

Column: NIHMS1554664-supplement-Sup_DataSet_5.xlsx-GO_ALS-Unnamed_286
Caption: top of the list by performing an incremental enrichment analysis (Methods, see Supplementary Data 4–**5**)  Supplementary Data 5 Gene ontologies of brain disorder risk genes based on cMAGMA
Genes (6): HDAC2, MAPT, PRKAG1, PURA, SH3GLB2, SNX33

Column: NIHMS1554664-supplement-Sup_DataSet_5.xlsx-GO_ALS-Unnamed_287
Caption: top of the list by performing an incremental enrichment analysis (Methods, see Supplementary Data 4–**5**)  Supplementary Data 5 Gene ontologies of brain disorder risk genes based on cMAGMA
Genes (6): AGFG1, ANXA4, CCK, KPNA2, LRRC4C, RAD51D

Column: NIHMS1554664-supplement-Sup_DataSet_5.xlsx-GO_ALS-Unnamed_288
Caption: top of the list by performing an incremental enrichment analysis (Methods, see Supplementary Data 4–**5**)  Supplementary Data 5 Gene ontologies of brain disorder risk genes based on cMAGMA
Genes (6): CNOT12, GAS6, IKZF1, PELI1, SLIT1, UBXN2A

Column: NIHMS1554664-supplement-Sup_DataSet_5.xlsx-GO_ALS-Unnamed_289
Caption: top of the list by performing an incremental enrichment analysis (Methods, see Supplementary Data 4–**5**)  Supplementary Data 5 Gene ontologies of brain disorder risk genes based on cMAGMA
Genes (6): DCC, LEMD3, PPP1CC, PTTG1IP, TENM4, ZNF675

Column: NIHMS1554664-supplement-Sup_DataSet_5.xlsx-GO_ALS-Unnamed_290
Caption: top of the list by performing an incremental enrichment analysis (Methods, see Supplementary Data 4–**5**)  Supplementary Data 5 Gene ontologies of brain disorder risk genes based on cMAGMA
Genes (6): ATP2A2, CENPP, FERMT3, IRAK4, MX2, TRPV2

Column: NIHMS1554664-supplement-Sup_DataSet_5.xlsx-GO_ALS-Unnamed_291
Caption: top of the list by performing an incremental enrichment analysis (Methods, see Supplementary Data 4–**5**)  Supplementary Data 5 Gene ontologies of brain disorder risk genes based on cMAGMA
Genes (6): DDRGK1, FBXW8, H2AX, NRN1L, PLCB3, PRKD1

Column: NIHMS1554664-supplement-Sup_DataSet_5.xlsx-GO_ALS-Unnamed_292
Caption: top of the list by performing an incremental enrichment analysis (Methods, see Supplementary Data 4–**5**)  Supplementary Data 5 Gene ontologies of brain disorder risk genes based on cMAGMA
Genes (6): ALDOA, CARD11, SLX4, VCPIP1, WNT7B, XPOT

Column: NIHMS1554664-supplement-Sup_DataSet_5.xlsx-GO_ALS-Unnamed_293
Caption: top of the list by performing an incremental enrichment analysis (Methods, see Supplementary Data 4–**5**)  Supplementary Data 5 Gene ontologies of brain disorder risk genes based on cMAGMA
Genes (6): BANF1, MPP7, OSTN, STING1, WWP2, XRCC6

Column: NIHMS1554664-supplement-Sup_DataSet_5.xlsx-GO_ALS-Unnamed_294
Caption: top of the list by performing an incremental enrichment analysis (Methods, see Supplementary Data 4–**5**)  Supplementary Data 5 Gene ontologies of brain disorder risk genes based on cMAGMA
Genes (6): CTDNEP1, DRD1, ITGB1, LRRK2, NTRK1, PIWIL2

Column: NIHMS1554664-supplement-Sup_DataSet_5.xlsx-GO_ALS-Unnamed_295
Caption: top of the list by performing an incremental enrichment analysis (Methods, see Supplementary Data 4–**5**)  Supplementary Data 5 Gene ontologies of brain disorder risk genes based on cMAGMA
Genes (6): BAIAP2, BLM, CD226, FANK1, KPNA7, PLXNB2

Column: NIHMS1554664-supplement-Sup_DataSet_5.xlsx-GO_ALS-Unnamed_296
Caption: top of the list by performing an incremental enrichment analysis (Methods, see Supplementary Data 4–**5**)  Supplementary Data 5 Gene ontologies of brain disorder risk genes based on cMAGMA
Genes (6): ANK3, CARD16, CHMP6, NPAP1, PDLIM7, PHF2

Column: NIHMS1554664-supplement-Sup_DataSet_5.xlsx-GO_ALS-Unnamed_297
Caption: top of the list by performing an incremental enrichment analysis (Methods, see Supplementary Data 4–**5**)  Supplementary Data 5 Gene ontologies of brain disorder risk genes based on cMAGMA
Genes (6): H4C16, PPP1CC, SRC, TRIM13, TWF1, VPS37D

Column: NIHMS1554664-supplement-Sup_DataSet_5.xlsx-GO_ALS-Unnamed_298
Caption: top of the list by performing an incremental enrichment analysis (Methods, see Supplementary Data 4–**5**)  Supplementary Data 5 Gene ontologies of brain disorder risk genes based on cMAGMA
Genes (6): ADAM8, ADARB1, ANKLE2, KPNA4, PHB2, UVRAG

Column: NIHMS1554664-supplement-Sup_DataSet_5.xlsx-GO_ALS-Unnamed_299
Caption: top of the list by performing an incremental enrichment analysis (Methods, see Supplementary Data 4–**5**)  Supplementary Data 5 Gene ontologies of brain disorder risk genes based on cMAGMA
Genes (6): ADAM17, PDE2A, PHETA2, SIPA1L1, SYCP1, UBA52

Column: NIHMS1554664-supplement-Sup_DataSet_5.xlsx-GO_ALS-Unnamed_300
Caption: top of the list by performing an incremental enrichment analysis (Methods, see Supplementary Data 4–**5**)  Supplementary Data 5 Gene ontologies of brain disorder risk genes based on cMAGMA
Genes (6): ANO6, CHAMP1, CHP1, DST, KIF13B, UBE2V1

Column: NIHMS1554664-supplement-Sup_DataSet_5.xlsx-GO_ALS-Unnamed_301
Caption: top of the list by performing an incremental enrichment analysis (Methods, see Supplementary Data 4–**5**)  Supplementary Data 5 Gene ontologies of brain disorder risk genes based on cMAGMA
Genes (6): BAG3, DNM3, LRRK2, PYDC2, SMC5, TRIM72

Column: NIHMS1554664-supplement-Sup_DataSet_5.xlsx-GO_ALS-Unnamed_302
Caption: top of the list by performing an incremental enrichment analysis (Methods, see Supplementary Data 4–**5**)  Supplementary Data 5 Gene ontologies of brain disorder risk genes based on cMAGMA
Genes (6): APOD, DMP1, DNAJC28, INS, KEL, SPOUT1

Column: NIHMS1554664-supplement-Sup_DataSet_5.xlsx-GO_ALS-Unnamed_303
Caption: top of the list by performing an incremental enrichment analysis (Methods, see Supplementary Data 4–**5**)  Supplementary Data 5 Gene ontologies of brain disorder risk genes based on cMAGMA
Genes (6): AKR1C3, ALS2CL, DCLRE1A, ITSN2, TRIM34, UTRN

Column: NIHMS1554664-supplement-Sup_DataSet_5.xlsx-GO_ALS-Unnamed_304
Caption: top of the list by performing an incremental enrichment analysis (Methods, see Supplementary Data 4–**5**)  Supplementary Data 5 Gene ontologies of brain disorder risk genes based on cMAGMA
Genes (5): AQP11, CAST, CENPW, NTRK1, POM121

Column: NIHMS1554664-supplement-Sup_DataSet_5.xlsx-GO_ALS-Unnamed_305
Caption: top of the list by performing an incremental enrichment analysis (Methods, see Supplementary Data 4–**5**)  Supplementary Data 5 Gene ontologies of brain disorder risk genes based on cMAGMA
Genes (5): ASAP1, GAK, IPO4, MBD5, SMURF1

Column: NIHMS1554664-supplement-Sup_DataSet_5.xlsx-GO_ALS-Unnamed_306
Caption: top of the list by performing an incremental enrichment analysis (Methods, see Supplementary Data 4–**5**)  Supplementary Data 5 Gene ontologies of brain disorder risk genes based on cMAGMA
Genes (5): DCTN1, DOK6, MAPK15, NF1, PTPRD

Column: NIHMS1554664-supplement-Sup_DataSet_5.xlsx-GO_ALS-Unnamed_307
Caption: top of the list by performing an incremental enrichment analysis (Methods, see Supplementary Data 4–**5**)  Supplementary Data 5 Gene ontologies of brain disorder risk genes based on cMAGMA
Genes (5): CRPPA, F2R, RGPD4, THY1, ZBTB48

Column: NIHMS1554664-supplement-Sup_DataSet_5.xlsx-GO_ALS-Unnamed_308
Caption: top of the list by performing an incremental enrichment analysis (Methods, see Supplementary Data 4–**5**)  Supplementary Data 5 Gene ontologies of brain disorder risk genes based on cMAGMA
Genes (5): GET1, KPNA5, PPP1CB, PRKCA, SKOR2

Column: NIHMS1554664-supplement-Sup_DataSet_5.xlsx-GO_ALS-Unnamed_309
Caption: top of the list by performing an incremental enrichment analysis (Methods, see Supplementary Data 4–**5**)  Supplementary Data 5 Gene ontologies of brain disorder risk genes based on cMAGMA
Genes (5): BOD1L2, CXADR, IST1, PLXNA4, STYX

Column: NIHMS1554664-supplement-Sup_DataSet_5.xlsx-GO_ALS-Unnamed_310
Caption: top of the list by performing an incremental enrichment analysis (Methods, see Supplementary Data 4–**5**)  Supplementary Data 5 Gene ontologies of brain disorder risk genes based on cMAGMA
Genes (5): ADAMTS5, NPLOC4, NTF4, SDAD1, TERB1

Column: NIHMS1554664-supplement-Sup_DataSet_5.xlsx-GO_ALS-Unnamed_311
Caption: top of the list by performing an incremental enrichment analysis (Methods, see Supplementary Data 4–**5**)  Supplementary Data 5 Gene ontologies of brain disorder risk genes based on cMAGMA
Genes (5): CAV3, EFNA4, IPO9, LARP1, PRKDC

Column: NIHMS1554664-supplement-Sup_DataSet_5.xlsx-GO_ALS-Unnamed_312
Caption: top of the list by performing an incremental enrichment analysis (Methods, see Supplementary Data 4–**5**)  Supplementary Data 5 Gene ontologies of brain disorder risk genes based on cMAGMA
Genes (5): CCT8, FMN1, PINX1, SMURF1, VPS33B

Column: NIHMS1554664-supplement-Sup_DataSet_5.xlsx-GO_ALS-Unnamed_313
Caption: top of the list by performing an incremental enrichment analysis (Methods, see Supplementary Data 4–**5**)  Supplementary Data 5 Gene ontologies of brain disorder risk genes based on cMAGMA
Genes (5): EFNA4-EFNA3, EID3, NPTN, PRKD1, SMG5

Column: NIHMS1554664-supplement-Sup_DataSet_5.xlsx-GO_ALS-Unnamed_314
Caption: top of the list by performing an incremental enrichment analysis (Methods, see Supplementary Data 4–**5**)  Supplementary Data 5 Gene ontologies of brain disorder risk genes based on cMAGMA
Genes (5): ATL3, FOXD1, NRG1, SPRN, TEN1

Column: NIHMS1554664-supplement-Sup_DataSet_5.xlsx-GO_ALS-Unnamed_315
Caption: top of the list by performing an incremental enrichment analysis (Methods, see Supplementary Data 4–**5**)  Supplementary Data 5 Gene ontologies of brain disorder risk genes based on cMAGMA
Genes (5): CUX1, EFCAB7, MMP14, PRKN, RTEL1

Column: NIHMS1554664-supplement-Sup_DataSet_5.xlsx-GO_ALS-Unnamed_317
Caption: top of the list by performing an incremental enrichment analysis (Methods, see Supplementary Data 4–**5**)  Supplementary Data 5 Gene ontologies of brain disorder risk genes based on cMAGMA
Genes (5): CFAP298-TCP10L, FMNL2, PMF1-BGLAP, SARNP, ZPBP2

Column: NIHMS1554664-supplement-Sup_DataSet_5.xlsx-GO_MS-intersection
Caption: top of the list by performing an incremental enrichment analysis (Methods, see Supplementary Data 4–**5**)  Supplementary Data 5 Gene ontologies of brain disorder risk genes based on cMAGMA
Genes (205): ABCA7, ABCB11, ABCC8, ACADVL, ACSM3, ADAM22, ADAMTS6, ADRB1, AGAP2, AGK, AKAP8L, AKR1B1, ALDH3A2, ALS2, ANKIB1, AOC1, AP3D1, APBA2, ATP1A2, ATP6V1H, BAD, BCL6, BIRC3, BRCA1, CACNG3, CAD, CALCR, CAMKK1, CCL2, CD44, CD5L, CD6, CD86, CDH3, CDKL3, CFLAR, CFTR, CHAT, CHDH, CLEC2D, CNN2, CORO1A, COX10, CREBBP, CRY1, CSNK2A2, CTNNA2, CTSH, CUL3, CX3CL1, CYP26B1, CYP51A1, DVL2, EDEM2, EHD3, ELAVL1, EML1, EPB41L1, ERBB3, ERCC1, ESR1, ETV7, F7, FAR2, FGFR2, FGR, FOXP1, FSCN1, FYN, GCFC2, GCLC, GOLGA3, GOPC, GRIN3B, GRM6, GSS, GSTP1, HDAC7, HDAC9, HEXB, HOXA11, HPN, HS3ST1, HSPB6, IGF1, IL12RB1, IL20RA, INSRR, ITGA3, ITGAL, KARS1, KCNH2, KCNK2, KDM1A, KIF22, KPNB1, KRIT1, LAP3, LASP1, LTBP1, M6PR, MACROH2A2, MAN2B2, MAPK1, MAPK8IP2, MASP2, MAT2B, MATK, MATR3, MEOX1, MNAT1, MPO, MRC2, MRE11, MRPL51, MRPS10, MSR1, MTHFD2, MTMR7, MUL1, MVP, MYH13, MYO9A, MYOC, MYOM2, NCAPD2, NFYA, NOS2, NR1H3, NRP1, OBP2A, OSBPL7, PAX2, PAX7, PCM1, PDCL3, PDE4A, PHGDH, PIAS1, PICALM, PKM, PLEK, POFUT1, POLR2J, POLR3B, PON1, PPARGC1A, PPP2R1A, PPP2R3C, PPP5C, PRKAR2B, PRKCH, PRM2, PSEN1, PSMB1, PSMC4, PTBP1, PTGS1, PTPRC, PUM2, PVR, QPRT, RAD52, RALA, RBM5, REST, REXO2, REXO5, RNF4, RPH3A, RPS6KA2, RPS6KB1, SART3, SCIN, SCYL3, SEMA3F, SH2D2A, SLC25A24, SLC6A13, SLCO1A2, SOAT1, SOX8, SP140, SPI1, SPRTN, ST6GAL1, SULT2A1, SYT13, TAC1, TCF7, TEAD2, TFPI, TGFBR3, TNC, TNIP3, UBR5, UFL1, UNC13D, UPF1, UPP2, UTP18, VCL, VDR, WAPL, ZPBP

Column: NIHMS1554664-supplement-Sup_DataSet_5.xlsx-GO_MS-Unnamed_10
Caption: top of the list by performing an incremental enrichment analysis (Methods, see Supplementary Data 4–**5**)  Supplementary Data 5 Gene ontologies of brain disorder risk genes based on cMAGMA
Genes (266): AARS1, ABCA7, ABCC2, ACD, ACOT7, ACR, ACSM2B, ACSS2, ADIPOR2, ADRB1, AGA, AGK, AHR, AK2, ALDH1L2, ALDH3A2, ALS2, ANKIB1, AOC1, APAF1, ARFRP1, ARHGAP31, ARID4A, ATG5, ATP1A2, ATP2B1, ATP5F1B, ATP6V0A1, BAD, BAZ1B, BRCA1, CA6, CACNG3, CACNG4, CANX, CASP8, CASR, CAV1, CCL26, CD27, CD44, CD58, CD59, CD6, CD80, CDC27, CDC37, CDC5L, CDK4, CDKL3, CELSR1, CFLAR, CFTR, CHDH, CHKB, CLK1, CNGB1, CNOT1, CNOT2, COG6, COL19A1, COQ9, CPOX, CPSF1, CRTAM, CTNS, CTSH, CX3CL1, CYP26B1, CYP2D6, DDX11, DLD, DNM2, DNMT3B, DPEP1, DPYSL3, DVL2, EDN1, EED, ELN, ELOVL5, ERI1, ESR1, EZR, FARP2, FAS, FGFR2, FMO3, FOXC1, FOXP1, FUT9, FXR1, FYN, GABRP, GALC, GCAT, GCDH, GCFC2, GDI2, GGCT, GOPC, GPR18, GRIN3B, GUCA2B, GUCY1B1, HCK, HDAC4, HDAC7, HDAC9, HEXB, HIF1A, HOXA11, HSP90AA1, HSPA5, HYAL2, IARS2, ICAM1, IFT52, IGF1, IL12RB1, IL4R, IL7, INPP4A, ISL1, ITGA3, JAK2, JPH4, KCNK16, KCNN2, KDM1A, KMT2A, LASP1, LPIN2, LTA4H, LTBP1, LTBP4, MAP4K3, MAPK1, MAPK3, MARK4, MATK, MBD3, MCM6, MCUB, MEF2A, MEOX1, MLH1, MMP2, MMP9, MNT, MPND, MPO, MRPL18, MRPL43, MT3, MVP, MYBPC2, MYH13, MYLIP, MYOC, MYOM2, NCDN, NDRG4, NDST4, NEDD4, NLRP2, NOP14, NOP58, NR1H3, OR5C1, P2RX1, PAF1, PAFAH1B1, PAX2, PDE4A, PDGFB, PGLYRP1, PHF23, PHGDH, PLCB4, POLD1, POLR2B, POLR2J, PON1, POR, PPM1F, PPP2R3C, PPP5C, PRDM6, PRKAR2B, PRLH, PRM1, PROM1, PRSS22, PSEN1, PSMC5, PTHLH, PTK2B, PTPRC, PUM2, RAB3A, RAI14, RALA, RB1CC1, RHOA, RIPOR1, RNF2, RNF4, SALL1, SARM1, SCIN, SEC63, SIRT2, SLC17A5, SLC1A1, SLC23A2, SLC32A1, SLC44A1, SLC46A1, SLC6A16, SLC7A14, SLCO1A2, SLCO4A1, SMARCB1, SNAP23, SNAPC1, SNCAIP, SNRPA, SNX1, SOX8, SP140, SPAG9, SPRTN, SPTB, SREBF1, SRI, SS18L2, STPG1, STUB1, SYNE2, SYT1, TAF1L, TCP1, TFPI, TGFB1, TMED2, TNFRSF9, TNFSF13B, TNIP3, TP63, TRIM37, TRIT1, TTC19, UBE3C, UPF1, UPP2, USP2, USP46, VNN1, VPS41, VPS50, VTA1, XAB2, XBP1, XYLT1, YBX3

Column: NIHMS1554664-supplement-Sup_DataSet_5.xlsx-GO_MS-Unnamed_11
Caption: top of the list by performing an incremental enrichment analysis (Methods, see Supplementary Data 4–**5**)  Supplementary Data 5 Gene ontologies of brain disorder risk genes based on cMAGMA
Genes (295): AARS1, ABCA7, ABCB4, ABCC2, ABCC8, ACADM, ACTB, ACTN4, ALDH1B1, ALDH1L2, ALOX5, AMBRA1, AP2B1, APAF1, APC2, AQP6, ARHGAP33, ARID4B, ATP6V0E1, BACH2, BAD, BAZ1B, BCL10, BYSL, C1QBP, CACNA1S, CACNG4, CALCRL, CAMK2B, CAMK2G, CASP3, CASP8, CASR, CCL22, CCL26, CCNT2, CCR2, CD244, CD38, CD40, CD6, CDC37, CDC42, CDIPT, CDK14, CFLAR, CHD4, CHDH, CIAPIN1, CNGB1, COG3, COL1A1, COQ5, CORIN, CORO1A, COX15, CPS1, CRY1, CSK, CTNS, CTSC, CUL1, CX3CL1, CYP1A1, CYP26B1, CYTH3, DHRS2, DNAJC11, DNM2, DSC2, DSG2, DUSP16, EDEM1, EDN1, EHD3, ELAVL1, ELOA, ENTPD2, EPB41L3, ERBB3, ERCC1, ESR1, ETS1, EZR, FAS, FDFT1, FGF10, FGF4, FGFR2, FKBP1A, FKBP4, FMO1, FOLH1, FOXC1, FOXF1, FUT1, FYN, GAB2, GABARAPL2, GAPDH, GATA3, GIPR, GLRB, GPC1, GRB10, GRIA2, GRIA4, GRIN3B, GUCY1B1, HAND1, HDAC4, HDAC7, HECW1, HEY2, HIF1A, HIPK2, HOMER3, HOXA11, HOXA3, HPN, HS2ST1, HSP90AA1, IBTK, IGF1, IL12B, IL12RB1, IL2RB, IL5, ITGAL, ITIH1, JPH4, KAT2A, KCNC1, KCNG1, KCNK15, KCNK2, KDM2B, KDM3A, KDM5A, KDM7A, KHSRP, KIF13A, LDLR, LMO3, LNPEP, LPIN2, LRAT, LRP1, LTA4H, LYPLA2, MACROH2A2, MAP4K1, MAP4K3, MAPK1, MAPK3, MAPK8IP2, MARK4, MAVS, MBD3, MCOLN1, MECOM, MGST1, MIPEP, MKKS, MKS1, MMP2, MPO, MRPL19, MRPS35, MTHFS, MYBPC2, MYH13, MYH7B, MYOC, MYOM1, NAALAD2, NAGPA, NAPA, NCAPD2, NEDD4L, NGF, NOS2, NR1H3, NR5A2, NUDC, OR5F1, OSBPL7, OSBPL8, P2RX1, PAFAH1B1, PALM, PAX2, PCDHGA2, PDE4C, PDGFB, PER3, PFN2, PHF14, PI4K2B, PICALM, PIH1D1, PLA2G10, PLA2G3, PLCB4, PLEK, POLD1, POLR2E, POLR2J, POU2F2, PPARD, PPP1R9B, PPP2CA, PPP5C, PRDM1, PRKACA, PRKAR2B, PRM2, PRSS21, PSEN1, PSMC4, PSME1, PTBP1, PTH, RAD18, RBBP8, RELA, REXO2, RIMS1, RNF8, ROCK1, ROS1, RP1, RPL3, RPS19, RPS20, RPS6KA2, RUFY3, SALL1, SCLY, SCMH1, SDC4, SEH1L, SEL1L, SEMA3A, SERPINE1, SF3B2, SIX4, SLC10A1, SLC1A1, SLC24A1, SLC27A2, SLC34A1, SLC35B1, SLC44A1, SLC75A1, SLCO1B3, SNCAIP, SOAT1, SOD3, SOX8, SRI, ST6GAL1, STAT4, STXBP2, SYNJ2, SYT1, SYT7, TCOF1, TCP1, TENT4A, TFCP2L1, TGFBR3, THRAP3, TICAM1, TIMM21, TIMP3, TNFAIP3, TNFRSF1A, TOP3A, TP73, TRAF2, TRAPPC6A, TUBE1, TYRO3, UBE2T, VCL, VMP1, VPS35, WAPL, WDR3, WIPI1, XRN1, YBX3, ZBTB32, ZNF207

Column: NIHMS1554664-supplement-Sup_DataSet_5.xlsx-GO_MS-Unnamed_12
Caption: top of the list by performing an incremental enrichment analysis (Methods, see Supplementary Data 4–**5**)  Supplementary Data 5 Gene ontologies of brain disorder risk genes based on cMAGMA
Genes (308): AARS2, ABCC3, ACADS, ACADVL, ACHE, ACP3, ACR, ACSL1, ACSS1, ACTB, ACTN1, ACVR1, ADCY2, ADORA2A, AGAP2, AGK, AGPAT3, AHNAK, AHR, AKR1B1, ALDH1L2, ANLN, AP3D1, APAF1, ATG5, ATP1A2, ATP2A3, ATP6V0B, AVP, B9D1, BAIAP3, BATF, BAZ2A, BCL10, BMPR1A, BRCA1, BTAF1, CACNA1S, CAMK1G, CASP8, CASP9, CASR, CAT, CAV1, CBFB, CCDC124, CCL17, CCL22, CCL26, CCT7, CD44, CD6, CD69, CDC27, CDC5L, CDH23, CDK13, CDK5R1, CEACAM6, CEACAM7, CENPQ, CHERP, CHPT1, CNN2, COL11A1, COL1A1, CORO1A, CPA3, CPEB3, CPSF6, CR2, CSDE1, CSF2RB, CSNK2A1, CTSH, CX3CL1, CYBA, DCHS1, DERL2, DIAPH1, DNM2, DNMT3B, DOC2A, DPEP1, DUSP22, DVL2, DYRK4, EARS2, EDN1, EIF2AK2, ENTPD2, EPN1, EPPIN, ERBB3, ERI1, EZR, FAS, FCGR2B, FGB, FGF10, FGF20, FGF21, FGFR2, FHIP1B, FMO3, FNIP1, FOXC1, FOXO3, FRY, FSCN1, FUT2, FYN, GAD2, GALK1, GAPDH, GCFC2, GEMIN5, GNA15, GOLPH3, GPR65, GSS, H6PD, HAND1, HAO2, HAS3, HCN2, HIF1A, HMGCR, HOXA5, HRC, HS3ST3A1, HSP90AA1, HSPA5, HYAL2, IDE, IGFBPL1, IL15RA, IMPA1, ISG20, ITCH, ITGA3, ITPKB, JAK1, JAK2, KCNJ2, KCNK17, KCNK2, KCNQ1, KDM2B, KDM4A, KDM5A, KITLG, KLF2, KLHL22, KPTN, KRT18, LIG4, LMX1B, LRP2, MAPK1, MAPK8IP2, MARK4, MAS1, MEOX1, MFN2, MGST1, MKS1, MLLT1, MMP11, MMP8, MNAT1, MRPS24, MT3, MTHFD1, MTHFS, MTMR2, MTRFR, MUSK, MYBPC2, MYOC, MYOG, MYOM1, NCAPD2, NCKAP1L, NDUFAF7, NFKBIA, NHERF1, NOP14, NOP58, NOS2, NR1D1, NR1H2, NR1H3, NR4A3, OBSL1, OR8K1, OS9, OSBPL8, P2RX3, PABPC1, PABPC4, PAX2, PDCL3, PDE1B, PDE8B, PDGFB, PEX7, PFDN4, PFN2, PHF13, PICALM, PIH1D1, PIK3CG, PIK3IP1, PLA2G10, PLCL1, PLEK, PLEKHG6, POLD1, POLR2B, POLR2F, POU1F1, PPARGC1A, PPP4C, PPP5C, PRDX5, PRKCQ, PRM3, PSEN1, PSMA4, PSMC4, PSMC6, PSMD5, PTGDS, PTGES3, PTHLH, PTK2B, PTPN18, PTPRC, RAB1A, RABGGTA, RAD50, RAPGEF3, RASGRF1, RFXANK, RIF1, RPH3A, RUNX3, SARM1, SCIN, SERINC5, SFRP1, SH2D2A, SHC1, SIRT1, SIRT2, SKP1, SLC1A2, SLC22A16, SLC24A1, SLC25A23, SLC32A1, SLC34A1, SLC44A1, SLC6A16, SLC6A4, SLCO1B1, SLCO1B3, SMCR8, SMPD3, SNAP23, SOCS1, STAT1, SYT1, TACR2, TBPL1, TCP1, TEAD3, TFAP4, TGFB1, TGFBR3, THBS1, TIGAR, TIMM13, TLL1, TNFRSF12A, TNFRSF14, TNFRSF1B, TNFRSF9, TP63, TRAF3, TRIR, TUT7, UGT1A6, UTP6, VASP, VCL, VPS41, VPS51, WIPI1, WIZ, XBP1, ZFAND6, ZFYVE16, ZMYND11, ZMYND8, ZNF205, ZNF207

Column: NIHMS1554664-supplement-Sup_DataSet_5.xlsx-GO_MS-Unnamed_13
Caption: top of the list by performing an incremental enrichment analysis (Methods, see Supplementary Data 4–**5**)  Supplementary Data 5 Gene ontologies of brain disorder risk genes based on cMAGMA
Genes (320): ABCA2, ACSL6, ACSS2, ACTL6B, ADAM15, ADAM28, ADAR, ADCY7, ADH6, ADRA1A, ADRB1, AHNAK, AKR1B1, ALDH1L1, ALDH5A1, ALDOA, ALOX5, ANLN, APCS, APOBEC1, AQP8, AREG, ATP1B3, ATP6V1F, BAIAP3, BATF3, BAZ2A, BCL10, BCS1L, BECN1, BMP4, CALCRL, CALR3, CAMK2A, CAMSAP3, CANX, CASP3, CASP8, CASR, CC2D2A, CCDC88C, CCL17, CCL2, CCL24, CCR5, CCT7, CD244, CD44, CD59, CD74, CDC7, CDH3, CDK11A, CDK4, CEACAM5, CEACAM6, CENPQ, CETP, CHAT, CHD4, CHGB, CIITA, CKM, CLEC4A, CLK1, CNTN1, COG5, COL1A1, COQ10B, CRH, CSK, CST3, CTDSP2, CTTN, CUL3, CUL7, CYP24A1, DAZAP1, DHDDS, DICER1, DLG1, DLG4, DNM2, DNMT3B, DOCK3, DPYSL2, EAF2, EDEM2, EDN1, ENO3, EP300, ERBB3, ERCC1, ESR1, ETFA, EZH2, F3, FASLG, FBXW4, FCER2, FGF1, FGFR2, FHIP1B, FLNC, FMO1, FMO4, FN1, FOLR1, FOXC1, FUT7, FUT8, GAB2, GATA3, GCG, GDPD3, GHRHR, GIPR, GLI2, GNB1, GOLPH3, GOPC, GPRC5A, GREM1, GRIA4, H1-0, HEBP1, HEYL, HMMR, HOXA11, HOXA5, HSD11B1, HSP90AA1, HSPD1, IDE, IFNG, IFRD1, IFT20, IGF1, IGF2, IL10, IL10RA, IL12A, IL1R1, IL2RA, IL2RB, ING4, INTS13, ITGA2B, ITGAV, ITGB3, ITGB8, ITPKB, JMJD6, KCNH2, KCNK5, KCNQ1, KDM4C, KDM5A, KPNB1, KRR1, KSR1, LDLR, LPIN3, LRP11, LRP2, LTBP4, MACF1, MACROH2A2, MAPK3, MARK4, MBD3, MEFV, MGST1, MIA2, MIF, MLXIPL, MMP25, MMP9, MNAT1, MOB4, MPP2, MRPL35, MRPS34, MT3, MTMR3, MYH7, MYLIP, MYOM2, NCAPH, NCKAP1L, NCOA1, NDST2, NFATC3, NFATC4, NFE2L2, NFE2L3, NFKBIA, NNT, NOS1, NOS3, NPEPPS, NPHS2, NR1H2, NR3C1, NRP1, OPTN, OR5M9, P2RY1, PAFAH1B1, PDE5A, PFN2, PHF23, PHLPP2, PIF1, PIK3CG, PIK3R2, PKD2, PKD2L1, PKN2, PKP2, PLCG1, PLEKHG6, POLDIP2, POLR2C, PPARG, PPARGC1A, PPP1R9B, PPP2CA, PPP5C, PREX2, PRKAR2B, PRMT5, PRMT7, PSEN1, PSMC1, PSMC5, PSMD8, PTBP1, PTGES, PTGES3, PTPN1, QPRT, RAB27A, RAD50, RAPGEF4, RASD2, RBM22, RBM46, RC3H2, RIMS4, RNF14, RNF19A, RPS6KB1, SARS2, SCLY, SCNN1A, SERPINE1, SF3B1, SHMT1, SIRT2, SIRT4, SIX1, SLC11A1, SLC17A7, SLC22A7, SLC24A4, SLC34A1, SLC35A5, SLC6A12, SLC7A14, SLC9A1, SLCO1B1, SLCO1B3, SLX1A, SMO, SNU13, SNX1, SNX27, SOCS1, SOX8, SRGN, SRI, SRR, SUCO, SULT1A1, SULT1A3, SYT1, SYT7, SYTL3, TANK, TBPL1, TBX6, TCP1, TGFBR3, TK1, TMEM161A, TNC, TNFAIP3, TNFRSF1A, TNK2, TNP2, TNRC6A, TOE1, TOMM22, TOP2A, TP53BP1, TP63, TPR, TRPA1, TRPM4, TTC1, TTC19, UBA6, UBAP2L, UBE2B, UBE2D4, UGGT1, UGGT2, YBX3, YY1

Column: NIHMS1554664-supplement-Sup_DataSet_5.xlsx-GO_MS-Unnamed_14
Caption: top of the list by performing an incremental enrichment analysis (Methods, see Supplementary Data 4–**5**)  Supplementary Data 5 Gene ontologies of brain disorder risk genes based on cMAGMA
Genes (315): ABCB11, ACOXL, ACP3, ACSM1, ACVR1, ADAMTS6, ADGRG6, ADH1A, ADHFE1, AHR, AKAP8, ALDH3A2, ALDOA, ALMS1, ANK2, ANLN, ANPEP, APOE, APP, AQP9, ARFGEF1, ARHGAP31, ARID1A, ARID4A, ATP1A2, ATP2C1, ATP6V0D2, ATP8B1, AXL, BECN1, BLNK, BMPR1A, BOLA2B, BRCA2, BYSL, CAMK2B, CARF, CASP3, CASP8, CAV1, CBX7, CCL22, CCL24, CCL7, CCND1, CCT7, CCT8, CD244, CDC37, CDH23, CDKL3, CHAT, CHD1, CHMP1A, CHRNA2, CHRNA3, CHRNB2, CHSY1, CIRBP, CNOT12, CNOT2, COG1, CORO1A, CPLX2, CRY2, CST3, CST4, CTNS, CX3CR1, CYP24A1, DBH, DCAF1, DERL3, DHPS, DIAPH1, DPEP1, DUOX1, DUSP1, DYNLT1, DYRK4, EDN1, EFS, EIF2AK2, EMILIN2, EP300, EPS15, ERBB3, ERCC1, ESPNL, ESR1, ETS1, EXOSC7, EZR, FAAH, FAS, FBLN1, FMO1, FOXJ2, FOXP2, GAD2, GARS1, GATA3, GFI1, GIPC1, GJA1, GNAS, GNAT1, GRB10, GRIA2, GRIN2B, GRM1, GRM6, GUCY1B1, HCK, HDAC1, HDAC4, HDAC7, HERPUD1, HEY1, HOMER3, HS3ST4, HSPA5, HSPD1, HYAL2, IBTK, IGF1, IL12RB1, IL2, IL21R, IL6, INPP4A, INPP5K, INSRR, IRS2, ISG20L2, ITCH, ITGA8, JPH4, JUNB, KCNAB2, KCNK7, KDM5A, KEAP1, LDLR, LIG4, LLGL1, LPIN1, LRP1, LRP2, LTA4H, LYN, LYPLA1, LYZ, MACROH2A1, MAP3K10, MAP3K13, MAPK3, MAVS, MED25, MEGF10, MIA3, MLXIPL, MRE11, MRPL15, MRPL22, MSTN, MTMR2, MTMR9, MYO10, MYO16, MYO7A, MYOC, MYOM1, MYOM2, NDC80, NDST2, NDUFAB1, NECAP1, NEURL1, NFATC4, NFE2L3, NOP56, NOS1, NR1H4, NR5A2, NSF, OR14K1, P2RY6, PAFAH1B1, PALS1, PARK7, PARP14, PAX2, PAX8, PDE1B, PDE2A, PDE6C, PDE9A, PDGFB, PDHA2, PEMT, PEX5L, PFN2, PI3, PIAS1, PICALM, PIF1, PKD2, PKM, PLCG1, POFUT2, POGLUT1, POLR2B, PPARD, PPARGC1A, PPP1R9B, PPP2CA, PPP3CB, PPP6R1, PRDM1, PREX2, PRMT2, PRRT2, PRXL2B, PSEN1, PSMC6, PTK2B, PTPN3, PTPRF, PTPRN, RABEP1, RAD23B, RALA, RARA, RBM24, RELA, RELB, REST, RNF138, RNF185, RNF19A, RNF2, RNF216, RPAP1, RSF1, RUNX3, SAMD4A, SARDH, SCAP, SDCCAG8, SEMA3C, SERPINE1, SH3BP1, SHMT1, SIRT1, SIRT2, SLC10A2, SLC10A4, SLC12A2, SLC1A1, SLC22A7, SLC24A2, SLC25A4, SLC32A1, SLC34A1, SLC36A1, SLC9A1, SLCO2B1, SMARCD3, SMPD3, SNRPD2, SNRPD3, SOX8, SOX9, SPR, ST20-MTHFS, STRAP, STUB1, SYT10, TACC3, TACR3, TBC1D12, TBXAS1, TCF21, TCF4, TET2, TF, TGFBR3, THBS3, THPO, TIMM21, TIMM9, TLR4, TNC, TNFRSF1A, TNRC6C, TPO, TRAF2, TREM2, TSG101, TXNL1, UBIAD1, UGGT2, USE1, USP2, VEGFA, VTA1, WNT5A, XRN1, YAF2, ZC3HAV1, ZFP36L1, ZIC2, ZNF207, ZNF346
